Paper: PMC11275000
Gene lists read by software from the paper's tables and supplementary files (Rummagene). Names were converted to human gene symbols, whatever the organism studied; row order is not kept.

Column: cancers-16-02536.nxml-Table_1-Gene
Genes (8): E2F2, E2F4, E2F3, E2F5, E2F6, E2F7, E2F1, E2F8
